Paper: PMC11344246
Gene lists read by software from the paper's tables and supplementary files (Rummagene). Names were converted to human gene symbols, whatever the organism studied; row order is not kept.

Column: lqae096.nxml-Table_1-HGNC_symbol; lqae096.nxml-Table_2-Gene
Genes (11): AKT1, BMP1, CCNA2, CDC20, CDK1, CTBP1, DEAF1, PRC1, STK11, TGFBR1, TRIP13

Column: lqae096_supplemental_file.docx-1-Gene_name
Genes (5): CCNA2, CDC20, CDK1, GAPDH, TRIP13

Column: lqae096_supplemental_file.docx-2-HGNC_Symbol
Genes (85): ABI2, AKT1, AXIN1, BIRC2, BMP1, BUB1, CARD16, CARM1, CASP1, CCNA2, CD4, CD93, CDC20, CDC37, CDCA2, CDK1, CENPH, COL4A1, COL5A1, COL5A3, COL6A2, COL7A1, CREB1, CTBP1, CTDP1, DEAF1, EFS, EIF3D, EIF3E, EPHA2, FN1, FOXK2, FUNDC2, GEMIN2, H1-2, H1-5, H2AC8, H3C12, HSF1, HSPG2, IL16, INTS1, IRAK1, KIF18A, KIF2C, KMT2C, LMNB1, LRR1, MAD2L1, MAP1S, MAP3K2, MAP3K3, MCC, MELK, MTA1, NACA, NPM1, PAXIP1, PDLIM7, PHYKPL, PIK3CA, PIK3R1, PIN1, PPP3CB, PRC1, PTPRC, RELA, RPL4, RPL5, RPS6KA4, SLX4, SRSF3, STK11, TGFBR1, TLE3, TRIP13, TTK, TULP4, UBE2I, VAC14, VIM, WASF3, WIZ, YWHAZ, ZNF219
